Source: Rummagene, which extracts columns of genes from supplementary tables. Genes are given as human symbols even where the study used another organism, and not in the table's order.

Genes (32): AGL, ATM, BRCA1, CAMTA2, CDH23, CDK5RAP2, CEP290, CFTR, COL4A4, COL5A1, COL6A1, CTNS, DGKE, DHDDS, DYSF, EXOSC3, FBN1, FKRP, GATA4, GCK, GRHL2, HBB, IFT140, IGHMBP2, LDLR, MYBPC3, NCAPD3, SLC40A1, TMEM107, TMEM237, USH2A, WDR35
Column: 13059_2019_1634_MOESM6_ESM.xlsx-TableS5-Unnamed_0
Caption: regions per individual (median per individual of 1,031,931 SNVs, collectively affecting a median of 1**6**)  Table S5. Prioritization of 37 non-coding pathogenic variants and their associated 37 internal control negative common variants spiked in within 100 individual genomes. (XLSX 17 kb)

Genes (47): AGL, ATM, BRCA1, CAMTA2, CDH23, CDK5RAP2, CEP290, CFTR, COL4A4, COL4A5, COL5A1, COL6A1, CTNS, DEPDC5, DGKE, DHDDS, DIAPH3, DMD, DYSF, EXOSC3, FBN1, FKRP, FLNA, FTL, GALT, GATA4, GCK, GRHL2, HBB, IFT140, IGHMBP2, LDLR, MTM1, MYBPC3, NCAPD3, NCF1, OTC, RPGR, RPL36A-HNRNPH2, SLC40A1, THAP1, TMEM107, TMEM237, TUBA3D, USH2A, VWF, WDR35
Column: 13059_2019_1634_MOESM5_ESM.xlsx-Pathogenic_variants-closest_gene_name
Caption: The new pathogenic SNVs collectively associated with 47 genes and involve a total of 4**5**  Table S4. Validation set including a “positive” set of 70 SNVs in non-coding regions of protein-coding genes newly reported in recent updates of the HGMD and ClinVar databases, and a “negative” set of 700 randomly sampled common human variants, matched per type of region to the “positive” set. (XLSX 36 kb)

Genes (695): AAK1, ABCA4, ABCC1, ABHD17B, ABI3BP, ABLIM1, ABLIM2, ACCS, ACOT11, ACSS3, ACTG2, ACTN1, ADAM22, ADAMTS3, ADAMTS6, ADAMTSL1, ADAMTSL3, ADARB2, ADH5, ADI1, ADIPOR2, AFF3, AFG2A, AGBL1, AK9, AKAP6, ALDH3A1, ALK, ALX4, ANGPT2, ANGPT4, ANK2, ANKRD44, ANKRD54, ANKRD65, ANKS1B, ANKS3, ANO4, ANP32A, ANTXRL, AP2B1, AP3B1, AP3S2, APOL1, APPL1, ARHGAP15, ARHGAP24, ARHGAP31, ARHGAP42, ARHGAP6, ARMCX4, ARMH3, ARMH4, ART3, ASAP3, ASIC2, ASTN2, ATE1, ATF6, ATG13, ATP10A, ATP6AP2, ATP8A2, ATRNL1, BANP, BARD1, BCAR3, BEND3, BMP7, BRD2, BTBD8, BTNL8, C1orf226, C2CD3, C3orf22, C3orf70, C5orf22, CA8, CABLES2, CADM2, CADPS2, CAP2, CAPN12, CAPZA2, CASP6, CASP9, CBX5, CCDC125, CCDC141, CCDC170, CCDC172, CCDC178, CCDC88C, CCT5, CD40, CDH13, CDH19, CDH4, CDK10, CDK11B, CDK14, CDK18, CENPP, CENPU, CEP135, CEP20, CERK, CERS3, CHAC2, CHEK1, CHIA, CHRNA5, CHST8, CIMIP5, CLASP1, CLEC2B, CLEC7A, CLSTN2, CNIH3, CNP, CNTLN, CNTN1, CNTN4, CNTN5, CNTNAP2, COL14A1, COL19A1, COL21A1, COLEC10, CPS1, CRADD, CRAT, CRCP, CREG2, CRIM1, CRX, CSMD1, CSTPP1, CTH, CTNNA2, CTNNA3, CTSC, CUBN, CUL5, CUX2, CXCR4, CYFIP2, CYP51A1, DACH2, DAGLA, DCC, DDAH2, DENND4C, DGCR2, DGKG, DHRS1, DHRS12, DHX58, DIDO1, DIMT1, DIRAS2, DLC1, DMRT2, DNAH1, DNAJC5B, DNASE1L1, DOCK1, DOCK10, DOK6, DPP6, DSCAML1, DSE, DYM, DYNLL1, DZANK1, ECHDC1, EHBP1, EIPR1, ELOVL5, ELP1, ENG, ENO4, EPHA7, EPHB1, EPS8, ERCC1, ERVFRD-1, ESPL1, ESYT2, EXD2, EYS, EZH2, FAF1, FAM114A1, FAM90A1, FAT4, FBN3, FBXL17, FBXL5, FBXL7, FBXO17, FBXO7, FCGR3B, FERMT2, FGF6, FKBP5, FLRT1, FNBP1, FNBP1L, FOXK1, FRAS1, FREM3, FRK, FSHR, FSTL5, FXN, FYB1, G3BP1, GABRA2, GABRB3, GABRG3, GABRP, GABRR1, GAD2, GALNT15, GAS7, GFM2, GH1, GHITM, GIPC2, GLI3, GLIS1, GLIS3, GOLGA3, GPC5, GPC6, GPD1L, GPD2, GPHN, GPR17, GPR39, GPR55, GPR78, GPRASP1, GRIK4, GRIN2B, GRK5, GRM1, GRM5, GSDMD, GSTA5, GTF2H5, HCN1, HDAC9, HES7, HGD, HHAT, HIP1, HLA-C, HLA-DQB1, HLA-F, HPCAL1, HSD17B3, IFI30, IFIT3, IFNK, IGSF9, IL19, IL1RAPL2, IL27RA, IMMP2L, INAVA, INTS6L, IQCF3, ISG20, ITGA2B, ITM2C, ITPR2, JAK1, JPH2, KANK1, KANSL1, KAT2B, KAZN, KCNAB1, KCNE1, KCNH1, KCNJ6, KCNK3, KCTD16, KDELR2, KDM8, KDR, KHK, KIF13B, KIF6, KIRREL1, KIRREL3, KLF13, KLHL1, KLHL13, KLHL3, KLKB1, KNG1, KPNA3, KPNA6, KRABD5, LAMA2, LAMB1, LARGE1, LEMD3, LGR6, LHFPL6, LITAF, LMAN1L, LMX1A, LMX1B, LNP1, LNPEP, LOXHD1, LRMDA, LRP1B, LRRC46, LRRC61, LRRC7, LRRK1, LYPD3, LYST, MACROH2A1, MAD1L1, MAGI2, MAP1S, MAP2K4, MAP2K7, MAP3K9, MAPK10, MAPT, MARVELD3, MAST2, MAVS, MBTPS1, MCCC2, MCFD2, MEIS2, MEOX2, MFAP3, MGLL, MIB2, MIDN, MIPOL1, MIS12, MISO1, MKLN1, MLC1, MMP2, MMP28, MMRN1, MON2, MORC3, MPP4, MRGPRX2, MROH2A, MSRA, MTHFS, MTR, MXI1, MYH10, MYLK4, MYO18B, MYO1E, NAA60, NAALAD2, NAALADL2, NAGPA, NAP1L4, NAV2, NAV3, NBPF3, NCAPD3, NCBP1, NCOR2, NECAB1, NELL1, NF1, NF2, NFASC, NFATC3, NFIA, NLGN1, NMRK1, NPAS3, NPR3, NR1I2, NR3C2, NRG3, NT5C1A, NUBPL, NUDCD3, NUMB, OCLN, ODC1, OLR1, OPCML, OPN5, ORAI2, OSCAR, OSMR, OTUD7A, OTUD7B, OXTR, P2RX2, P4HA2, PACS1, PALLD, PALM2AKAP2, PAPSS2, PARD3, PAX5, PCDH11X, PCDHB3, PCDHB6, PDE1C, PDE4D, PDGFC, PDIA5, PDIA6, PDS5A, PDS5B, PDZRN4, PECR, PEG3, PEX5, PGCKA1, PGLYRP3, PGPEP1L, PHF14, PHLDA3, PIGB, PIK3CA, PKP3, PLCB4, PLCL1, PLCXD3, PLD5, PLEKHA5, PLXDC2, PMP22, PNLDC1, PNMA8A, PODNL1, POLR2I, POM121C, PON1, POP1, PPARD, PPAT, PPCDC, PPP1R1B, PPP1R2, PPP1R26, PPP3R1, PPP6R2, PRAMEF1, PRAMEF18, PRDM6, PRELP, PREPL, PRICKLE2, PRIM2, PRKAR1B, PRKCA, PRKCH, PRKD1, PRKG1, PRKN, PRR23C, PRR5-ARHGAP8, PRTFDC1, PRUNE2, PSAPL1, PSD3, PTGFRN, PTK2, PTP4A3, PTPN14, PTPN3, PTPRD, PTPRJ, PTPRN2, QRFP, RAB11FIP2, RAB31, RAB5A, RABEP1, RABGAP1L, RAG2, RALGAPA2, RANBP1, RANBP17, RAPGEF5, RBFOX1, RBM20, RBM34, RBMS2, RBMS3, RC3H1, RCC1L, REEP3, RELN, RERG, RGS17, RHBG, RIC8A, RICTOR, RIMS2, RINT1, RNASEL, RNF19A, RNF217, RNF4, RNF6, RNFT2, RNGTT, ROBO1, RPH3AL, RPS10, RPS6KA5, RPSA, RTL4, RTRAF, SCARB1, SCD5, SCN11A, SDHA, SEC61A2, SEL1L2, SELENOI, SELENOT, SEMA5A, SETD4, SGCZ, SH2D1A, SH2D4B, SH3RF3, SHANK2, SHISA6, SHROOM2, SHROOM3, SIDT1, SIRT5, SLC16A14, SLC1A1, SLC1A4, SLC1A5, SLC22A23, SLC25A12, SLC25A21, SLC26A4, SLC29A4, SLC30A8, SLC35D4, SLC44A2, SLC4A10, SLC60A1, SLC6A16, SLC6A19, SLC6A5, SLC9A9, SLCO1B1, SLCO1B3, SLCO2A1, SLIT2, SLIT3, SLX4IP, SMCO2, SMIM3, SMYD3, SNAI1, SNX27, SNX29, SNX7, SOCS7, SORBS3, SOX5, SP110, SPA17, SPATA3, SPATA33, SPATA4, SPATC1L, SPDYE3, SPIB, SPMIP6, SQLE, SSBP3, ST3GAL1, STARD8, STK31, STRN3, STXBP5L, SUGCT, SULF2, SYNPR, SYT1, SYT10, SYTL5, SZT2, TADA2B, TAF1B, TAF4, TAFA1, TAFA2, TBC1D4, TBXAS1, TCEA2, TENM4, TFB1M, THSD4, THSD7A, TIAM1, TIMM9, TIMP4, TJP2, TLL1, TLR10, TMC1, TMC5, TMCC1, TMED10, TMEM126A, TMEM156, TMEM164, TMEM175, TMEM200A, TMEM237, TMEM40, TMEM51, TOX2, TOX4, TP53BP1, TPGS2, TPP2, TRAK1, TRAPPC9, TRIM38, TRIM67, TRMT10B, TRPM3, TSC22D4, TSEN2, TTC28, TTC38, TUSC1, TXNDC12, TXNRD1, UBASH3B, UBE2E2, UBE2K, UIMC1, ULK4, UNC13C, UNC5C, UPF2, USP36, UTP25, VEPH1, VPS26B, WBP11, WDR4, WDR47, WDR5, WNT7B, WNT8A, WRN, XKR4, XPO4, XXYLT1, XYLB, ZAR1, ZFP36L1, ZHX2, ZMIZ1, ZNF264, ZNF331, ZNF33A, ZNF354B, ZNF420, ZNF483, ZNF578, ZNF662, ZNF704, ZNF763, ZNF79, ZSCAN23, ZSCAN31
Column: 13059_2019_1634_MOESM5_ESM.xlsx-Common_variants-closest_gene_name

Genes (246): AAAS, ABCC6, ABCC8, ACTG2, ACTN4, ACVRL1, ADA, ADSL, AFP, ALAD, ALAS2, ALPL, ANG, ANK1, ANKH, ANKRD26, ANTXR1, APC, APP, ASPM, ASS1, ATM, ATP7B, ATR, AXIN1, BCKDHA, BCS1L, BLK, BMP1, BTD, BTK, CA4, CCDC39, CDKN1B, CDKN1C, CDKN2A, CEP290, CETP, CFC1, CFTR, CHD7, CHMP1A, CHRNE, CLCN5, COL1A1, COL1A2, COL3A1, COL4A5, COL5A1, COL7A1, CTDP1, CTNS, CTSC, CUL3, CYBB, CYP1B1, CYP21A2, DBT, DGUOK, DIAPH3, DKC1, DMD, DNMT3B, DYSF, EFNB1, ENG, EPCAM, ERCC6, ERCC8, ESCO2, ETFDH, F11, F12, F2, F7, F8, F9, FASLG, FBN2, FECH, FERMT1, FGA, FGB, FGG, FMR1, FOXL2, FOXP3, FTH1, FTL, FUS, GALK1, GATA4, GCH1, GCK, GFPT1, GH1, GHRHR, GJB2, GJC2, GNAT2, GRXCR1, GUCY2D, HADH, HAMP, HBA1, HBA2, HBB, HBG2, HCFC1, HDAC6, HFE, HK1, HMBS, HNF1A, HNF4A, HPS3, HR, HSD11B2, HSPB1, IDUA, IFITM5, IL10RB, IL2RG, INS, IRF6, ITGA2B, KCNJ11, KISS1, KLF1, L1CAM, LAMB3, LAMTOR2, LCAT, LDLR, LMBR1, LMNA, LPL, MAPT, MEFV, MEN1, MLH1, MSH2, MSH6, MTHFR, MYBPC3, MYO7A, MYOC, NAGS, NDP, NF1, NIPBL, NMNAT1, NRXN1, NTRK1, OCRL, OFD1, OPN1MW, OTC, OVOL2, PAH, PARK7, PAX6, PAX9, PCSK9, PDE6C, PEX7, PGAP3, PHEX, PIGM, PIGY, PKLR, PLN, POLA1, POLR3A, POMC, PPARG, PRKAR1A, PROC, PROK2, PROM1, PROS1, PRPF31, PSEN1, PTEN, PTS, RAPSN, RARS2, RB1, RBBP8, RFX6, RYR1, SCN1A, SDCCAG8, SECISBP2, SEPTIN9, SERPINC1, SERPING1, SH2D1A, SHH, SIGMAR1, SLC16A1, SLC22A5, SLC2A2, SLC4A1, SLC5A2, SLITRK1, SMARCB1, SMN1, SNRPB, SPINK1, SPR, SPTA1, SRY, STT3B, SURF1, SYNE1, TARDBP, TBCD, TBX1, TBX20, TBX5, TCN2, TGFB3, TH, THAP1, THBD, TIMM8A, TMEM165, TMEM231, TRNT1, TRPS1, TSC2, TTC7A, TTPA, UNC13D, UROD, UROS, USH2A, VHL, VMA21, VWF, WRN, XPC, ZAP70, ZIC2, ZNF644
Column: 13059_2019_1634_MOESM1_ESM.xlsx-TableS1-closest_gene_name
Caption: Pathogenic non-coding variants from the Human Gene Mutation Database [37] (HGMD-DM), ClinVar [38], and Smedley’20**1**  Table S1. Subset of the 737 curated disease-causing non-coding variants. (XLSX 53 kb)

Paper: PMC6371618
